Paper: PMC9241446 (part 46 of 50)
Source: Rummagene, which extracts columns of genes from supplementary tables. Genes are given as human symbols even where the study used another organism, and not in the table's order.

Column: DataSheet_1.xlsx-Supplementary_file_1-Unnamed_558
Caption: R-packages limma (28) and clusterProfiler (29) respectively. The gene set libraries for GSEA ( **Supplementary File 1**)  Gene set library for GSEA  Click here for additional data file
Genes (15): LDB1, ZNF197, HIF1A, TRAPPC2, TGFB1, RRP1B, IL5, ZNF76, ZNF552, DDX6, HMGN5, ZNF175, CDK14, PYM1, VDR

Column: DataSheet_1.xlsx-Supplementary_file_1-Unnamed_559
Caption: R-packages limma (28) and clusterProfiler (29) respectively. The gene set libraries for GSEA ( **Supplementary File 1**)  Gene set library for GSEA  Click here for additional data file
Genes (14): NFIA, LDB2, TFAP2B, TGFBRAP1, SOX21, OSM, MAP2K1, IFNE, ASB3, DDRGK1, DYRK1A, NR3C1, CBX5, EPO

Column: DataSheet_1.xlsx-Supplementary_file_1-Unnamed_560
Caption: R-packages limma (28) and clusterProfiler (29) respectively. The gene set libraries for GSEA ( **Supplementary File 1**)  Gene set library for GSEA  Click here for additional data file
Genes (15): SOX17, DYRK1B, ZFHX3, CHD7, CBX4, IL4, CFL1, ZNF174, LYL1, NFIX, GFI1B, ALG10B, PDGFRB, ESRRG, NFIB

Column: DataSheet_1.xlsx-Supplementary_file_1-Unnamed_561
Caption: R-packages limma (28) and clusterProfiler (29) respectively. The gene set libraries for GSEA ( **Supplementary File 1**)  Gene set library for GSEA  Click here for additional data file
Genes (15): RPS3, LDB1, CAND2, MZF1, CDK15, TFAP2C, SMURF2, TTC21B, HMGA2, IRF1, HMGB3, CSF2, NFIC, LHX3, POU5F1B

Column: DataSheet_1.xlsx-Supplementary_file_1-Unnamed_562
Caption: R-packages limma (28) and clusterProfiler (29) respectively. The gene set libraries for GSEA ( **Supplementary File 1**)  Gene set library for GSEA  Click here for additional data file
Genes (15): NUP133, EHMT2, LHX2, ZNF121, AHRR, NFKBIA, HMGB4, GPS2, CBX3, ZIC3, SCRT1, ASB4, PHLDA3, SSU72, TFAP2D

Column: DataSheet_1.xlsx-Supplementary_file_1-Unnamed_563
Caption: R-packages limma (28) and clusterProfiler (29) respectively. The gene set libraries for GSEA ( **Supplementary File 1**)  Gene set library for GSEA  Click here for additional data file
Genes (15): DDX20, ASB1, GPRIN1, HMGA1, TADA3, NIBAN2, PDGFRA, IL7, HSPA8, TFDP1, HMGB1, MAP2K4, RDX, HCLS1, ZIC1

Column: DataSheet_1.xlsx-Supplementary_file_1-Unnamed_564
Caption: R-packages limma (28) and clusterProfiler (29) respectively. The gene set libraries for GSEA ( **Supplementary File 1**)  Gene set library for GSEA  Click here for additional data file
Genes (15): MAP2K5, TFDP2, YY1AP1, TGFB3, TCEAL1, DGKQ, ENG, HMGA2, SEC16B, NR3C1, ZIC2, IVNS1ABP, CDK16, HMGB2, IL6

Column: DataSheet_1.xlsx-Supplementary_file_1-Unnamed_565
Caption: R-packages limma (28) and clusterProfiler (29) respectively. The gene set libraries for GSEA ( **Supplementary File 1**)  Gene set library for GSEA  Click here for additional data file
Genes (15): TGFBR1, MAP2K2, LHX1, MT3, CDK17, CHD3, TESC, FLCN, AHR, PPID, TFDP3, FER, SETD3, SFR1, TGFB2

Column: DataSheet_1.xlsx-Supplementary_file_1-Unnamed_566
Caption: R-packages limma (28) and clusterProfiler (29) respectively. The gene set libraries for GSEA ( **Supplementary File 1**)  Gene set library for GSEA  Click here for additional data file
Genes (15): RARG, ASB2, TFAP2A, PHF12, TNF, CHCHD3, IL9, VHL, TFAP2E, ELAVL2, RLN2, DNM2, HMGA1, LHX3, MAP2K3

Column: DataSheet_1.xlsx-Supplementary_file_1-Unnamed_567
Caption: R-packages limma (28) and clusterProfiler (29) respectively. The gene set libraries for GSEA ( **Supplementary File 1**)  Gene set library for GSEA  Click here for additional data file
Genes (15): MAP2K1, OSR2, EGF, ACVR2B, LHX2, VHL, TCF21, NR2C2, YAP1, MAML1, TCEAL7, DNMT1, BMP7, TNIP2, NFATC2

Column: DataSheet_1.xlsx-Supplementary_file_1-Unnamed_568
Caption: R-packages limma (28) and clusterProfiler (29) respectively. The gene set libraries for GSEA ( **Supplementary File 1**)  Gene set library for GSEA  Click here for additional data file
Genes (15): RNF7, SP140, IL4, LHX1, MATK, PAX6, HOXD13, IGFBP3, MYOM1, OAS2, BMP2, DACH1, NKX2-8, RELA, CRYM

Column: DataSheet_1.xlsx-Supplementary_file_1-Unnamed_569
Caption: R-packages limma (28) and clusterProfiler (29) respectively. The gene set libraries for GSEA ( **Supplementary File 1**)  Gene set library for GSEA  Click here for additional data file
Genes (15): PRKN, TCF20, GNB1, MED4, MAP3K10, IRF4, BRAF, ZFP36, SFPQ, OSM, DCAF6, NOTCH4, IRF1, MAP3K19, ZNF286A

Column: DataSheet_1.xlsx-Supplementary_file_1-Unnamed_570
Caption: R-packages limma (28) and clusterProfiler (29) respectively. The gene set libraries for GSEA ( **Supplementary File 1**)  Gene set library for GSEA  Click here for additional data file
Genes (14): CRTC3, NOTCH1, PCGF5, ZNF776, POU6F2, RB1CC1, UBE2A, TRAF6, IRF5, BMP4, GLI2, DCAF5, IRF2, RGS2

Column: DataSheet_1.xlsx-Supplementary_file_1-Unnamed_571
Caption: R-packages limma (28) and clusterProfiler (29) respectively. The gene set libraries for GSEA ( **Supplementary File 1**)  Gene set library for GSEA  Click here for additional data file
Genes (14): DCAF8, OAS3, GLI1, TSC2, RBL1, PRDM5, BCL2L1, PHOX2B, TCFL5, CARM1, TOX, RPL23, CALCOCO1, NSD1

Column: DataSheet_1.xlsx-Supplementary_file_1-Unnamed_572
Caption: R-packages limma (28) and clusterProfiler (29) respectively. The gene set libraries for GSEA ( **Supplementary File 1**)  Gene set library for GSEA  Click here for additional data file
Genes (13): GLI3, WDR75, MAP3K10, LIFR, POU1F1, ELF3, DCAF7, SPOUT1, FMR1, ZNF775, CRTC1, IRF2, IFNK

Column: DataSheet_1.xlsx-Supplementary_file_1-Unnamed_573
Caption: R-packages limma (28) and clusterProfiler (29) respectively. The gene set libraries for GSEA ( **Supplementary File 1**)  Gene set library for GSEA  Click here for additional data file
Genes (13): LCE1B, CRTC2, LHX9, USP2, MAP3K11, CDK11B, INS-IGF2, ZMYND11, TRIP4, TSC1, PHB1, DAP, IRF3

Column: DataSheet_1.xlsx-Supplementary_file_1-Unnamed_574
Caption: R-packages limma (28) and clusterProfiler (29) respectively. The gene set libraries for GSEA ( **Supplementary File 1**)  Gene set library for GSEA  Click here for additional data file
Genes (13): FGF2, IFNG, SOX15, TERF2IP, TCF7L2, CD81, ANKRD33, REL, TMEM250, MAP3K14, ELOC, ZNF773, BMP2

Column: DataSheet_1.xlsx-Supplementary_file_1-Unnamed_575
Caption: R-packages limma (28) and clusterProfiler (29) respectively. The gene set libraries for GSEA ( **Supplementary File 1**)  Gene set library for GSEA  Click here for additional data file
Genes (14): HP1BP3, RIMS2, SOX12, RBL2, PRDM1, ZNF567, LCE1C, NKX6-2, BCL2L2, ZNF358, CDK11A, CGRRF1, IRF8, ZNF772

Column: DataSheet_1.xlsx-Supplementary_file_1-Unnamed_576
Caption: R-packages limma (28) and clusterProfiler (29) respectively. The gene set libraries for GSEA ( **Supplementary File 1**)  Gene set library for GSEA  Click here for additional data file
Genes (14): SFPQ, CSF1R, SOX10, FBXL22, BAMBI, CBFB, GAS6, ZNF564, SALL1, NKX6-1, PRDM2, IL9R, TCF7L1, RHOXF1

Column: DataSheet_1.xlsx-Supplementary_file_1-Unnamed_577
Caption: R-packages limma (28) and clusterProfiler (29) respectively. The gene set libraries for GSEA ( **Supplementary File 1**)  Gene set library for GSEA  Click here for additional data file
Genes (14): CCPG1, NKX6-3, ZNF184, MAP2K5, ZNF112, IFNG, ATAD2B, SOX11, FGF8, USP37, DCAF4, PHB1, IRF9, NOTCH2

Column: DataSheet_1.xlsx-Supplementary_file_1-Unnamed_578
Caption: R-packages limma (28) and clusterProfiler (29) respectively. The gene set libraries for GSEA ( **Supplementary File 1**)  Gene set library for GSEA  Click here for additional data file
Genes (14): FAS, DAPK3, RIMS1, SUPT16H, PHB1, RBMS3, TAF1L, ZNF595, ZNF197, ZNF540, FBXL20, IRF6, MED6, UBP1

Column: DataSheet_1.xlsx-Supplementary_file_1-Unnamed_579
Caption: R-packages limma (28) and clusterProfiler (29) respectively. The gene set libraries for GSEA ( **Supplementary File 1**)  Gene set library for GSEA  Click here for additional data file
Genes (14): PHF5A, IFNK, ZNF182, MAEA, YTHDC1, NDP, FGF2, KDM5C, LCE1A, MITF, TGFBRAP1, WFS1, NUPR2, RELB

Column: DataSheet_1.xlsx-Supplementary_file_1-Unnamed_580
Caption: R-packages limma (28) and clusterProfiler (29) respectively. The gene set libraries for GSEA ( **Supplementary File 1**)  Gene set library for GSEA  Click here for additional data file
Genes (14): RAF1, IRF7, BAG3, CDK20, CHD7, MAGEL2, ATP8B1, HNRNPK, LOXL2, HIPK2, BTG1, C1QTNF1, DDX3X, ZNF181

Column: DataSheet_1.xlsx-Supplementary_file_1-Unnamed_581
Caption: R-packages limma (28) and clusterProfiler (29) respectively. The gene set libraries for GSEA ( **Supplementary File 1**)  Gene set library for GSEA  Click here for additional data file
Genes (14): DTX3L, GTF2F2, EDA, BAG4, TFAP2A, RITA1, CD4, AURKB, ZNF350, GLRX2, ST3GAL6, CHD8, HMGB3, SALL1

Column: DataSheet_1.xlsx-Supplementary_file_1-Unnamed_582
Caption: R-packages limma (28) and clusterProfiler (29) respectively. The gene set libraries for GSEA ( **Supplementary File 1**)  Gene set library for GSEA  Click here for additional data file
Genes (14): YAP1, AKAP17A, COPS5, SALL2, CBY1, PSMD11, HMGB4, BAG1, AVPR2, ZSCAN21, RXRA, SSRP1, ST3GAL1, SCRT2

Column: DataSheet_1.xlsx-Supplementary_file_1-Unnamed_583
Caption: R-packages limma (28) and clusterProfiler (29) respectively. The gene set libraries for GSEA ( **Supplementary File 1**)  Gene set library for GSEA  Click here for additional data file
Genes (13): CLEC5A, CXCL8, ST3GAL2, HMGB1, DNMT3B, RXRB, THAP1, CD86, DUSP26, SPTY2D1, SALL3, HMGB2, ASF1A

Column: DataSheet_1.xlsx-Supplementary_file_1-Unnamed_584
Caption: R-packages limma (28) and clusterProfiler (29) respectively. The gene set libraries for GSEA ( **Supplementary File 1**)  Gene set library for GSEA  Click here for additional data file
Genes (14): HMGB2, HSF1, ABL2, APOL1, PRDM10, SALL4, WNT11, RELA, PSMD10, YEATS4, EDF1, CDK12, SCRT1, TAF1

Column: DataSheet_1.xlsx-Supplementary_file_1-Unnamed_585
Caption: R-packages limma (28) and clusterProfiler (29) respectively. The gene set libraries for GSEA ( **Supplementary File 1**)  Gene set library for GSEA  Click here for additional data file
Genes (13): TRIM6, CHD3, ST3GAL4, PSMD13, CCND1, CD81, HNRNPD, ZNF765, LMX1B, TFDP2, PHIP, ABL1, BCL7A

Column: DataSheet_1.xlsx-Supplementary_file_1-Unnamed_586
Caption: R-packages limma (28) and clusterProfiler (29) respectively. The gene set libraries for GSEA ( **Supplementary File 1**)  Gene set library for GSEA  Click here for additional data file
Genes (13): CDK7, TERT, DUSP22, PF4, MAP2K6, CDK13, CXCL9, ELAVL2, YWHAQ, PRKCH, TBX22, ZNF761, REST

Column: DataSheet_1.xlsx-Supplementary_file_1-Unnamed_587
Caption: R-packages limma (28) and clusterProfiler (29) respectively. The gene set libraries for GSEA ( **Supplementary File 1**)  Gene set library for GSEA  Click here for additional data file
Genes (14): HAVCR2, HSF2, NR2C2, DAB2, XCL1, RAN, PSMD12, ZFP36L1, RIOX2, GPER1, PLK4, NUP35, MOAP1, NFIX

Column: DataSheet_1.xlsx-Supplementary_file_1-Unnamed_588
Caption: R-packages limma (28) and clusterProfiler (29) respectively. The gene set libraries for GSEA ( **Supplementary File 1**)  Gene set library for GSEA  Click here for additional data file
Genes (15): CSF3, CCL3L1, GRK2, TBX21, DDIT3, RIOX1, LANCL2, PIP, ZNF398, ZNF347, WNT4, MAP2K7, SP140, CIB1, PRKCG

Column: DataSheet_1.xlsx-Supplementary_file_1-Unnamed_589
Caption: R-packages limma (28) and clusterProfiler (29) respectively. The gene set libraries for GSEA ( **Supplementary File 1**)  Gene set library for GSEA  Click here for additional data file
Genes (14): FASTKD4, PLXND1, EDF1, BCL3, TRAF6, ANGPT4, ATF7IP, ICMT, TBX20, PSMD14, TEAD2, SSBP2, RB1, ZNF286A

Column: DataSheet_1.xlsx-Supplementary_file_1-Unnamed_590
Caption: R-packages limma (28) and clusterProfiler (29) respectively. The gene set libraries for GSEA ( **Supplementary File 1**)  Gene set library for GSEA  Click here for additional data file
Genes (12): PFDN5, LHX1, ANGPT1, PRKCI, EED, EHF, HSF5, NCAM1, ZNF587, GRK3, SLC26A9, GTF2B

Column: DataSheet_1.xlsx-Supplementary_file_1-Unnamed_591
Caption: R-packages limma (28) and clusterProfiler (29) respectively. The gene set libraries for GSEA ( **Supplementary File 1**)  Gene set library for GSEA  Click here for additional data file
Genes (14): PARK7, CFLAR, CLOCK, KRT6A, ILK, ZNF516, TCFL5, HSF4, DMPK, MAP3K10, MAML3, FOXD4L6, TCF7L2, ZNF586

Column: DataSheet_1.xlsx-Supplementary_file_1-Unnamed_592
Caption: R-packages limma (28) and clusterProfiler (29) respectively. The gene set libraries for GSEA ( **Supplementary File 1**)  Gene set library for GSEA  Click here for additional data file
Genes (13): SPEN, MSX2, ALOX15, ASNS, AHR, ERF, VSTM2A, KDM3A, DAB2, MBNL1, POU1F1, HOXB1, PRKCD

Column: DataSheet_1.xlsx-Supplementary_file_1-Unnamed_593
Caption: R-packages limma (28) and clusterProfiler (29) respectively. The gene set libraries for GSEA ( **Supplementary File 1**)  Gene set library for GSEA  Click here for additional data file
Genes (14): ZNF584, ZNF536, LMNB1, DAPK1, SHOX, EFNB2, BCL6, PA2G4, TNF, PLK1, NUP107, ENY2, MAML2, CDK11B

Column: DataSheet_1.xlsx-Supplementary_file_1-Unnamed_594
Caption: R-packages limma (28) and clusterProfiler (29) respectively. The gene set libraries for GSEA ( **Supplementary File 1**)  Gene set library for GSEA  Click here for additional data file
Genes (13): PLK2, CXCL2, TGIF2, SERPINE1, UBR5, DHCR24, MBNL2, BCL3, TCF7L2, DDRGK1, MAFK, KDM3B, DAPK3

Column: DataSheet_1.xlsx-Supplementary_file_1-Unnamed_595
Caption: R-packages limma (28) and clusterProfiler (29) respectively. The gene set libraries for GSEA ( **Supplementary File 1**)  Gene set library for GSEA  Click here for additional data file
Genes (13): CXCL1, ZGPAT, PAK1, ZNF175, MAML1, ZNF583, PTPN22, CDK11A, ANKAR, ZNF776, MACROH2A1, FOXD4L1, PRKCE

Column: DataSheet_1.xlsx-Supplementary_file_1-Unnamed_596
Caption: R-packages limma (28) and clusterProfiler (29) respectively. The gene set libraries for GSEA ( **Supplementary File 1**)  Gene set library for GSEA  Click here for additional data file
Genes (14): ZNF341, LHX9, DAB2, DVL1, FOXD4L4, SREBF1, CEL, KCTD1, LDB1, ADAR, TCF7L1, HNRNPU, FYRD1, CHP2

Column: DataSheet_1.xlsx-Supplementary_file_1-Unnamed_597
Caption: R-packages limma (28) and clusterProfiler (29) respectively. The gene set libraries for GSEA ( **Supplementary File 1**)  Gene set library for GSEA  Click here for additional data file
Genes (14): DVL2, NOTCH1, TAF1, CDK5, ZNF184, TMEM127, CXCL3, SREBF2, FOXD4L5, MBNL3, PRKCB, ZNF304, GPATCH3, USP13

Column: DataSheet_1.xlsx-Supplementary_file_1-Unnamed_598
Caption: R-packages limma (28) and clusterProfiler (29) respectively. The gene set libraries for GSEA ( **Supplementary File 1**)  Gene set library for GSEA  Click here for additional data file
Genes (14): NKX6-1, DAPK3, PERM1, DVL3, THAP7, FOXD4L3, TGIF1, PDPN, CXCL6, ZNF580, RAX, BCL6, PRKCA, PHB1

Column: DataSheet_1.xlsx-Supplementary_file_1-Unnamed_599
Caption: R-packages limma (28) and clusterProfiler (29) respectively. The gene set libraries for GSEA ( **Supplementary File 1**)  Gene set library for GSEA  Click here for additional data file
Genes (14): ZC3H6, PHF21A, ZNF300, REST, ALB, CCND2, YBX1, WWP2, DCAF6, ZNF182, RREB1, RIGI, FN3KRP, CXCL5

Column: DataSheet_1.xlsx-Supplementary_file_1-Unnamed_600
Caption: R-packages limma (28) and clusterProfiler (29) respectively. The gene set libraries for GSEA ( **Supplementary File 1**)  Gene set library for GSEA  Click here for additional data file
Genes (14): GABPB1, ZNF181, CRY2, PTP4A2, RRP1B, ESRRB, ZC3H4, AUTS2, SIX1, LRRTM1, UBP1, HSF1, BCL3, DRD1

Column: DataSheet_1.xlsx-Supplementary_file_1-Unnamed_601
Caption: R-packages limma (28) and clusterProfiler (29) respectively. The gene set libraries for GSEA ( **Supplementary File 1**)  Gene set library for GSEA  Click here for additional data file
Genes (14): INS, NFIA, PRKCZ, GLRX2, MAP2K5, RNF6, ZC3H8, CA1, FTMT, CRY1, BUD31, MAGEL2, NF2, AMH

Column: DataSheet_1.xlsx-Supplementary_file_1-Unnamed_602
Caption: R-packages limma (28) and clusterProfiler (29) respectively. The gene set libraries for GSEA ( **Supplementary File 1**)  Gene set library for GSEA  Click here for additional data file
Genes (13): IRAK2, SMARCC1, SSRP1, ORC1, INHBA, BCL2, S1PR2, SERPINB9, PRKD1, DDIT3, VPS72, NR3C1, ESRRA

Column: DataSheet_1.xlsx-Supplementary_file_1-Unnamed_603
Caption: R-packages limma (28) and clusterProfiler (29) respectively. The gene set libraries for GSEA ( **Supplementary File 1**)  Gene set library for GSEA  Click here for additional data file
Genes (14): ROMO1, GLMP, CDK1, SALL1, LRRTM4, TLE5, THAP1, DVL1, PRKD2, POU3F2, TAF7, RNF4, ACVR1B, SMARCC2

Column: DataSheet_1.xlsx-Supplementary_file_1-Unnamed_604
Caption: R-packages limma (28) and clusterProfiler (29) respectively. The gene set libraries for GSEA ( **Supplementary File 1**)  Gene set library for GSEA  Click here for additional data file
Genes (14): TAF1, PFDN5, RAX2, SALL2, ZNF33B, NF1, ASCL1, IRAK3, CHUK, SUPT5H, FGF20, RPS6KA5, ZNF749, CTBP1

Column: DataSheet_1.xlsx-Supplementary_file_1-Unnamed_605
Caption: R-packages limma (28) and clusterProfiler (29) respectively. The gene set libraries for GSEA ( **Supplementary File 1**)  Gene set library for GSEA  Click here for additional data file
Genes (14): GCFC2, CREB3, DVL2, IRAK1, CAPN1, LMX1B, NGLY1, RPS6KA4, SOS2, CREB3L4, TPR, TRIB3, KLF1, MAFF

Column: DataSheet_1.xlsx-Supplementary_file_1-Unnamed_606
Caption: R-packages limma (28) and clusterProfiler (29) respectively. The gene set libraries for GSEA ( **Supplementary File 1**)  Gene set library for GSEA  Click here for additional data file
Genes (14): MAEL, METTL23, RPRD1B, MYB, CREB1, REST, LRRTM3, NGF, ZNF33A, LYL1, DVL3, DMP1, ALK, ZP3

Column: DataSheet_1.xlsx-Supplementary_file_1-Unnamed_607
Caption: R-packages limma (28) and clusterProfiler (29) respectively. The gene set libraries for GSEA ( **Supplementary File 1**)  Gene set library for GSEA  Click here for additional data file
Genes (14): CLOCK, TFDP1, ZMIZ1, CASP3, ZNF746, SOS1, HCLS1, PRKDC, SAP30L, MAF1, MXD1, MTOR, NUP35, S1PR3

Column: DataSheet_1.xlsx-Supplementary_file_1-Unnamed_608
Caption: R-packages limma (28) and clusterProfiler (29) respectively. The gene set libraries for GSEA ( **Supplementary File 1**)  Gene set library for GSEA  Click here for additional data file
Genes (14): DDIT3, TFDP2, UBE2V1, HIF1A, GLO1, CASP1, RELT, ZMIZ2, ASCC1, TCF7, KLF4, VHL, LDB2, MEN1

Column: DataSheet_1.xlsx-Supplementary_file_1-Unnamed_609
Caption: R-packages limma (28) and clusterProfiler (29) respectively. The gene set libraries for GSEA ( **Supplementary File 1**)  Gene set library for GSEA  Click here for additional data file
Genes (14): TAF4B, H2AC4, ZNF174, SSBP2, LHX4, RBAK-RBAKDN, TRADD, WDR45, ASCC2, RNF20, IL15RA, XCL1, CREB3L2, RLIM

Column: DataSheet_1.xlsx-Supplementary_file_1-Unnamed_610
Caption: R-packages limma (28) and clusterProfiler (29) respectively. The gene set libraries for GSEA ( **Supplementary File 1**)  Gene set library for GSEA  Click here for additional data file
Genes (14): KLF2, THRA, YWHAZ, NUB1, ENG, CTDSP1, KLRG1, NUP85, H2AC6, LHX3, PFDN5, NLRC4, DNMT3B, TCF4

Column: DataSheet_1.xlsx-Supplementary_file_1-Unnamed_611
Caption: R-packages limma (28) and clusterProfiler (29) respectively. The gene set libraries for GSEA ( **Supplementary File 1**)  Gene set library for GSEA  Click here for additional data file
Genes (13): TCF3, ZNF578, LANCL2, KNG1, DSTYK, WNT3A, SOD1, CREB3L3, LDB1, CRK, ZFP90, TRAF6, CLOCK

Column: DataSheet_1.xlsx-Supplementary_file_1-Unnamed_612
Caption: R-packages limma (28) and clusterProfiler (29) respectively. The gene set libraries for GSEA ( **Supplementary File 1**)  Gene set library for GSEA  Click here for additional data file
Genes (13): MXD4, LIPT1, MCL1, ERG, EHMT1, MYC, KDM3A, BLZF1, SMARCE1, ZNF335, P2RX7, DCN, HGF

Column: DataSheet_1.xlsx-Supplementary_file_1-Unnamed_613
Caption: R-packages limma (28) and clusterProfiler (29) respectively. The gene set libraries for GSEA ( **Supplementary File 1**)  Gene set library for GSEA  Click here for additional data file
Genes (13): PLEKHG5, CSNK1A1, CEBPA, GCM1, INHBA, NUP107, NKX2-1, CIART, SOD2, PGR, PA2G4, KLF6, ZNF577

Column: DataSheet_1.xlsx-Supplementary_file_1-Unnamed_614
Caption: R-packages limma (28) and clusterProfiler (29) respectively. The gene set libraries for GSEA ( **Supplementary File 1**)  Gene set library for GSEA  Click here for additional data file
Genes (13): ZNF334, NOTCH3, KDM3B, RPS6KA5, DAB2, PLEKHG2, ANXA1, POU3F2, GREM2, NOS1AP, HOXA1, HOMEZ, HDAC5

Column: DataSheet_1.xlsx-Supplementary_file_1-Unnamed_615
Caption: R-packages limma (28) and clusterProfiler (29) respectively. The gene set libraries for GSEA ( **Supplementary File 1**)  Gene set library for GSEA  Click here for additional data file
Genes (13): POLR1A, BRAF, DDX5, POMC, POU3F3, CDK5, ZNF175, HOXA7, CEBPB, FLCN, NOTCH4, NGF, ZNF333

Column: DataSheet_1.xlsx-Supplementary_file_1-Unnamed_616
Caption: R-packages limma (28) and clusterProfiler (29) respectively. The gene set libraries for GSEA ( **Supplementary File 1**)  Gene set library for GSEA  Click here for additional data file
Genes (12): RBM4, BCL6, NKX2-5, NOTCH1, SMAD6, HDAC6, POLR1B, LCE4A, DDX25, AMHR2, BRDT, AIM2

Column: DataSheet_1.xlsx-Supplementary_file_1-Unnamed_617
Caption: R-packages limma (28) and clusterProfiler (29) respectively. The gene set libraries for GSEA ( **Supplementary File 1**)  Gene set library for GSEA  Click here for additional data file
Genes (13): LRRFIP1, BCL3, SDCBP, SIX3, LTBR, RARA, HOXA5, INSIG2, ZNF573, POLR1C, HDAC3, LDB1, LCK

Column: DataSheet_1.xlsx-Supplementary_file_1-Unnamed_618
Caption: R-packages limma (28) and clusterProfiler (29) respectively. The gene set libraries for GSEA ( **Supplementary File 1**)  Gene set library for GSEA  Click here for additional data file
Genes (13): USP13, INSIG1, EVI2B, SIX4, GAS6, NR4A3, WWC1, HDAC4, POLR1E, RNF111, ZNF572, ZC3H6, LTB

Column: DataSheet_1.xlsx-Supplementary_file_1-Unnamed_619
Caption: R-packages limma (28) and clusterProfiler (29) respectively. The gene set libraries for GSEA ( **Supplementary File 1**)  Gene set library for GSEA  Click here for additional data file
Genes (13): ZC3H4, TAF9B, RET, FGF1, WWC2, PERM1, NOS1AP, ZNF571, ZIC2, HDAC1, HGS, CDIP1, RNF10

Column: DataSheet_1.xlsx-Supplementary_file_1-Unnamed_620
Caption: R-packages limma (28) and clusterProfiler (29) respectively. The gene set libraries for GSEA ( **Supplementary File 1**)  Gene set library for GSEA  Click here for additional data file
Genes (11): WWC3, HDAC2, YBX1, LTA, FGF2, FZD2, TMEM115, VHL, ZC3H8, ZNF570, EIF4A3

Column: DataSheet_1.xlsx-Supplementary_file_1-Unnamed_621
Caption: R-packages limma (28) and clusterProfiler (29) respectively. The gene set libraries for GSEA ( **Supplementary File 1**)  Gene set library for GSEA  Click here for additional data file
Genes (13): SIX1, SALL1, NFE2, DLG3, DUX1, CEBPG, OGG1, CRP, MNDA, DIP2A, ACKR3, RPN1, HMBOX1

Column: DataSheet_1.xlsx-Supplementary_file_1-Unnamed_622
Caption: R-packages limma (28) and clusterProfiler (29) respectively. The gene set libraries for GSEA ( **Supplementary File 1**)  Gene set library for GSEA  Click here for additional data file
Genes (12): ST18, CAMK2D, CHM, SMARCD3, TRIAP1, TYRO3, GCNT2, EHMT2, ORC2, CRX, SALL2, DLG5

Column: DataSheet_1.xlsx-Supplementary_file_1-Unnamed_623
Caption: R-packages limma (28) and clusterProfiler (29) respectively. The gene set libraries for GSEA ( **Supplementary File 1**)  Gene set library for GSEA  Click here for additional data file
Genes (11): GDNF, ZNF749, CHRDL1, LAMA5, FZD1, HOXD13, HDAC4, UBA52, MEN1, TULP3, INS

Column: DataSheet_1.xlsx-Supplementary_file_1-Unnamed_624
Caption: R-packages limma (28) and clusterProfiler (29) respectively. The gene set libraries for GSEA ( **Supplementary File 1**)  Gene set library for GSEA  Click here for additional data file
Genes (12): MACC1, PSEN1, HDAC1, CAMK2A, ZNF746, NR3C1, HDAC9, TPT1, DDAH1, TCF20, JUND, RPN2

Column: DataSheet_1.xlsx-Supplementary_file_1-Unnamed_625
Caption: R-packages limma (28) and clusterProfiler (29) respectively. The gene set libraries for GSEA ( **Supplementary File 1**)  Gene set library for GSEA  Click here for additional data file
Genes (13): CHURC1-FNTB, FGF19, ADCY3, RREB1, CDK9, RNF14, ETS1, CAMK2B, HDAC3, ING2, ACVR1B, FZD4, POLR2A

Column: DataSheet_1.xlsx-Supplementary_file_1-Unnamed_626
Caption: R-packages limma (28) and clusterProfiler (29) respectively. The gene set libraries for GSEA ( **Supplementary File 1**)  Gene set library for GSEA  Click here for additional data file
Genes (12): CDH13, FNIP2, CDK8, CBL, ZNF143, DUX4, HIF3A, RPS6KA5, GLI4, ZNF728, HDAC1, HDAC2

Column: DataSheet_1.xlsx-Supplementary_file_1-Unnamed_627
Caption: R-packages limma (28) and clusterProfiler (29) respectively. The gene set libraries for GSEA ( **Supplementary File 1**)  Gene set library for GSEA  Click here for additional data file
Genes (11): LCE5A, OASL, FGFR1, TTN, SKIL, RPS6KA4, ASH2L, HDAC2, TTF1, CDK7, ZNF726

Column: DataSheet_1.xlsx-Supplementary_file_1-Unnamed_628
Caption: R-packages limma (28) and clusterProfiler (29) respectively. The gene set libraries for GSEA ( **Supplementary File 1**)  Gene set library for GSEA  Click here for additional data file
Genes (12): ZNF500, PCGF1, UBTF, HOXB13, CEBPZ, OPA1, LHPP, SAMHD1, AFAP1L2, POLR2A, LYL1, PRTN3

Column: DataSheet_1.xlsx-Supplementary_file_1-Unnamed_629
Caption: R-packages limma (28) and clusterProfiler (29) respectively. The gene set libraries for GSEA ( **Supplementary File 1**)  Gene set library for GSEA  Click here for additional data file
Genes (11): ETS2, RPS6KA5, TIMP1, GRM5, FNIP1, ANXA7, POLR2K, POLR2E, FGFR4, FZD5, BAK1

Column: DataSheet_1.xlsx-Supplementary_file_1-Unnamed_630
Caption: R-packages limma (28) and clusterProfiler (29) respectively. The gene set libraries for GSEA ( **Supplementary File 1**)  Gene set library for GSEA  Click here for additional data file
Genes (11): IRX2, MYDGF, AHSG, ZNF382, IL33R, ZNF750, TNNI2, POLR2L, RBM3, ZNF569, FGFR3

Column: DataSheet_1.xlsx-Supplementary_file_1-Unnamed_631
Caption: R-packages limma (28) and clusterProfiler (29) respectively. The gene set libraries for GSEA ( **Supplementary File 1**)  Gene set library for GSEA  Click here for additional data file
Genes (12): IL36R, ELP1, DEAF1, MLXIP, CIDEB, GTF2A2, MXD4, ZNF568, SAP30L, POLR2F, SMARCC2, SERPINF2

Column: DataSheet_1.xlsx-Supplementary_file_1-Unnamed_632
Caption: R-packages limma (28) and clusterProfiler (29) respectively. The gene set libraries for GSEA ( **Supplementary File 1**)  Gene set library for GSEA  Click here for additional data file
Genes (12): BMPR2, KTN1, VHL, RPS6KA4, FGFR2, SOST, ZNF326, FZD7, IRX1, CAMTA1, PPP2R1A, CIDEC

Column: DataSheet_1.xlsx-Supplementary_file_1-Unnamed_633
Caption: R-packages limma (28) and clusterProfiler (29) respectively. The gene set libraries for GSEA ( **Supplementary File 1**)  Gene set library for GSEA  Click here for additional data file
Genes (11): INO80, RBAK-RBAKDN, KLF4, PML, IL7R, CAMTA2, CIDEA, POLR2H, NFAT5, WWP2, RACK1

Column: DataSheet_1.xlsx-Supplementary_file_1-Unnamed_634
Caption: R-packages limma (28) and clusterProfiler (29) respectively. The gene set libraries for GSEA ( **Supplementary File 1**)  Gene set library for GSEA  Click here for additional data file
Genes (12): NIF3L1, KLF2, APC, GNMT, BRD8, MAPK3, COX17, BCL9L, KLRG1, VPS35, NUFIP1, NR1D1

Column: DataSheet_1.xlsx-Supplementary_file_1-Unnamed_635
Caption: R-packages limma (28) and clusterProfiler (29) respectively. The gene set libraries for GSEA ( **Supplementary File 1**)  Gene set library for GSEA  Click here for additional data file
Genes (11): SETD2, SIRPG, VDR, ZFP90, PTK2B, NEURL1, NR1D2, TNKS, LCE1F, INSL3, KARS1

Column: DataSheet_1.xlsx-Supplementary_file_1-Unnamed_636
Caption: R-packages limma (28) and clusterProfiler (29) respectively. The gene set libraries for GSEA ( **Supplementary File 1**)  Gene set library for GSEA  Click here for additional data file
Genes (11): PDS5B, KLF8, ANP32E, ZFHX3, NLRC5, POLR2K, CAMK2G, ZNF837, LCE1D, ZNF324, ELL3

Column: DataSheet_1.xlsx-Supplementary_file_1-Unnamed_637
Caption: R-packages limma (28) and clusterProfiler (29) respectively. The gene set libraries for GSEA ( **Supplementary File 1**)  Gene set library for GSEA  Click here for additional data file
Genes (9): LCE1E, ZNF836, CCN1, ZIK1, HCFC1, ETS1, ECD, NSMF, POLR2L

Column: DataSheet_1.xlsx-Supplementary_file_1-Unnamed_638
Caption: R-packages limma (28) and clusterProfiler (29) respectively. The gene set libraries for GSEA ( **Supplementary File 1**)  Gene set library for GSEA  Click here for additional data file
Genes (11): MYOCD, PPP1R9B, ANP32D, FOSL2, PAGR1, LCE2C, ZNF835, GNG7, INSM1, SS18L1, ZNF565
